Paper: PMC5652254
Source: Rummagene, which extracts columns of genes from supplementary tables. Genes are given as human symbols even where the study used another organism, and not in the table's order.

Column: ol-14-05-5203.nxml--tf
Caption: 26 methylation sites were revealed to be located in 42 transcription factor binding sites (**Table I**)  Key methylation site informationRHBDL3KCNT1PLCH2CCKBRRASAL1GRM2RASGRP2LMO7KCNH4ITPKAPHYHIPRHBDL1FBLN2CNGB1SYT7OLFM1RHBDF2CHGAKCNJ4AGRP
Genes (21): ARNT, CREB1, FOXO3, GATA1, GATA3, HMX1, HNF4A, IRF1, IRF2, NFE2L1, PAX4, PAX5, PAX6, POU6F1, PPARG, RFX1, RREB1, SREBF1, STAT5A, TP53, ZEB1

Column: ol-14-05-5203.nxml--Closest_TSS_gene_name
Genes (20): AGRP, CCKBR, CHGA, CNGB1, FBLN2, GRM2, ITPKA, KCNH4, KCNJ4, KCNT1, LMO7, OLFM1, PHYHIP, PLCH2, RASAL1, RASGRP2, RHBDF2, RHBDL1, RHBDL3, SYT7
